Paper: PMC10927507 (part 4 of 4)
Source: Rummagene, which extracts columns of genes from supplementary tables. Genes are given as human symbols even where the study used another organism, and not in the table's order.

Column: pnas.2319366121.sd11.xlsx-immue_genesets_2023_Genome_Bio-gene
Genes (1076): A2M, ABCA13, ABI3, ACKR5, ACRBP, ACTB, ACTG1, ACTN1, ACTR2, ADA, ADGRL4, ADIPOR1, ADISSP, AHSP, AIF1, AKAP12, AKR1C3, ALAS2, ALDH1A1, ALDH2, ALOX5AP, ANKRD28, ANP32B, ANP32E, ANXA1, ANXA2, ANXA3, ANXA5, AP1S2, AP2S1, APEX1, APLP2, APOC1, APOE, APP, APRT, ARGLU1, ARHGAP29, ARHGDIB, ARL4C, ARL6IP4, ARMH1, ARPC1B, ARPC2, ARPC3, ARPC5, ARPP21, ASAH1, ATP2A3, ATP5F1A, ATP5F1B, ATP5F1C, ATP5F1D, ATP5F1E, ATP5IF1, ATP5MC1, ATP5MC2, ATP5MC3, ATP5MG, ATP5MJ, ATP5PF, ATP6V0A2, ATP6V1G1, ATP8B4, AVP, AZU1, B2M, B4GALT5, BACE2, BANK1, BASP1, BCL11A, BCL2A1, BCL2L1, BEX3, BID, BLNK, BLVRB, BNIP3L, BPGM, BPI, BRI3, BSG, BST2, BTF3, BTG1, BTNL9, C11orf96, C12orf57, C12orf75, C19orf38, C1QA, C1QB, C1QBP, C1QC, C1QTNF4, C1orf162, C5AR1, C7, CA1, CALHM6, CALM1, CALM2, CALM3, CALR, CAMLG, CAMP, CANX, CAP1, CAPG, CARD16, CARHSP1, CASP1, CAT, CAVIN2, CBX5, CCDC186, CCDC50, CCDC88A, CCL14, CCL18, CCL4, CCL5, CCNDBP1, CCNI, CCNL1, CCT2, CCT5, CCT6A, CD14, CD177, CD24, CD247, CD27, CD2AP, CD300LG, CD302, CD34, CD36, CD37, CD38, CD3D, CD3E, CD3G, CD4, CD44, CD52, CD59, CD5L, CD63, CD68, CD7, CD74, CD79A, CD79B, CD81, CD82, CD84, CD86, CD9, CD93, CD99, CDA, CDC42, CDK2AP2, CDK4, CDK6, CDKN1C, CDKN2D, CEACAM6, CEACAM8, CEBPA, CEBPB, CEBPD, CEMIP2, CENPF, CFD, CFL1, CFP, CHCHD2, CIRBP, CITED4, CKAP4, CKS1B, CKS2, CLC, CLDN5, CLEC10A, CLEC11A, CLEC12A, CLEC14A, CLEC4A, CLEC4C, CLEC4G, CLEC7A, CLIC3, CLU, CMC1, CMTM5, CMTM7, CMTM8, CNPY3, CNRIP1, CORO1A, COTL1, COX5A, COX6C, COX7C, COX8A, COXFA4, CPA3, CPVL, CREB3L2, CRELD2, CRHBP, CSF1R, CSF2RA, CSF2RB, CSF3R, CST3, CST7, CSTA, CSTB, CTNNBL1, CTSA, CTSB, CTSC, CTSD, CTSG, CTSH, CTSL, CTSS, CTSW, CTSZ, CTTN, CUTA, CXADR, CXCL12, CXCL16, CXCL8, CXCR2, CXXC5, CYB561A3, CYBA, CYBB, CYP4F3, CYSTM1, CYTL1, DAB2, DBI, DCAF12, DDAH2, DDX5, DEFA3, DEFA4, DEK, DEPP1, DERL3, DMTN, DNAJB9, DNASE1L3, DNTT, DPYSL2, DUSP1, DUSP6, DUT, EAF2, EBF1, EBPL, EDF1, EEF1A1, EEF1B2, EEF1D, EEF2, EFNB2, EGFL7, EID1, EIF1, EIF3A, EIF3D, EIF3E, EIF3F, EIF3G, EIF3H, EIF3K, EIF3L, EIF3M, EIF4A2, EIF4B, EIF4EBP1, EIF5A, ELANE, ELMO1, EMB, EMP3, ENG, ENO1, EPAS1, EPB42, EREG, ERGIC1, ERH, ERLEC1, ERN1, ERP29, ETS2, ETV6, EXD3, F13A1, FABP4, FABP5, FAM107B, FAM117A, FAM167B, FAU, FBXO7, FBXO9, FCER1A, FCER1G, FCGR3A, FCGR3B, FCGRT, FCN1, FCRL5, FECH, FERMT3, FGFBP2, FGL2, FGR, FHL1, FKBP11, FKBP1A, FKBP2, FKBP4, FKBP8, FLT1, FOS, FOSB, FPR1, FTH1, FTL, FUS, FXYD5, FYB1, G0S2, GAPDH, GAPT, GATA1, GATA2, GBP4, GCA, GDI2, GLIPR1, GLRX, GLUL, GMFG, GMPR, GNAI2, GNAQ, GNAS, GNG11, GNG7, GNLY, GP9, GPI, GPR183, GPSM3, GPX1, GPX4, GRAP2, GRK2, GRN, GSN, GSTP1, GTF3A, GUK1, GYG1, GYPA, GYPB, GYPC, GZMA, GZMB, GZMH, GZMM, H1-10, H1-2, H1-3, H2AC6, H2AZ1, H2AZ2, H3-3A, H3-3B, H4C3, HAGH, HBA1, HBA2, HBB, HBD, HBM, HBQ1, HCK, HCST, HDC, HELLS, HEMGN, HERPUD1, HINT1, HLA-A, HLA-B, HLA-C, HLA-DMA, HLA-DMB, HLA-DPA1, HLA-DPB1, HLA-DQA1, HLA-DQB1, HLA-DRA, HLA-DRB1, HLA-DRB5, HLA-E, HMBS, HMGA1, HMGB1, HMGB2, HMGN1, HMGN2, HMGN3, HMHB1, HMOX1, HNRNPA0, HNRNPA1, HNRNPA2B1, HNRNPA3, HNRNPAB, HNRNPD, HNRNPDL, HNRNPR, HNRNPU, HOPX, HPGD, HPGDS, HPS4, HSH2D, HSP90AA1, HSP90AB1, HSP90B1, HSPA8, HSPB1, HSPD1, HSPE1, HYAL2, ID1, ID2, ID3, IDH2, IDH3A, IFI27, IFI30, IFIT1B, IFITM2, IFITM3, IGFBP4, IGFBP7, IGLL1, IGSF6, IKZF2, IL18, IL1B, IL2RB, IL32, IL3RA, IL6ST, IL7R, ILF2, IMPDH2, IQGAP2, IRF2BP2, IRF7, IRF8, ISG20, ITGA2B, ITGA4, ITGB2, ITM2B, ITM2C, ITPR2, JAML, JCHAIN, JUNB, JUND, KCNH2, KCTD12, KDELR2, KDR, KIF2A, KLF1, KLF2, KLF4, KLRB1, KLRD1, KLRF1, KRTCAP2, LAMTOR4, LAPTM4B, LAPTM5, LAT2, LCN2, LCP1, LDB2, LDHB, LEPROT, LGALS1, LGALS2, LGALS3, LGMN, LILRA4, LILRA5, LILRB2, LILRB4, LIMD2, LIMS1, LITAF, LMAN1, LMAN2, LMNB1, LMO2, LMO4, LPAR6, LPL, LRRC25, LRRC75A, LSM7, LSP1, LST1, LTB, LTF, LUC7L3, LY6E, LY86, LYL1, LYN, LYST, LYZ, MACROH2A1, MAD2L1, MAD2L2, MAFB, MANF, MAP3K7CL, MAP3K8, MAPK14, MAPKAPK2, MARCHF2, MARCKS, MARCKSL1, MAX, MCL1, MCM3, MCM7, MDK, MDM4, MEF2C, MGST1, MIF, MIMS2, MINPP1, MKI67, MKRN1, MLEC, MLLT3, MLXIP, MMD, MME, MMP8, MMRN2, MNDA, MPC2, MPEG1, MPO, MPP1, MPST, MRC1, MRPL12, MRPL33, MRPL51, MS4A1, MS4A2, MS4A3, MS4A6A, MS4A7, MSI2, MSRB1, MSRB3, MT-CO1, MT-CO2, MT-CO3, MT-CYB, MT-ND1, MT-ND2, MT-ND3, MT-ND4L, MT-ND5, MT1X, MT2A, MTDH, MTF2, MTSS1, MTURN, MYB, MYC, MYDGF, MYL12A, MYL12B, MYL6, MYL6B, MYL9, MZB1, MZT2B, NAA38, NAAA, NACA, NAMPT, NAP1L1, NASP, NCF1, NCF2, NCOA4, NCOR2, NDUFB11, NDUFS5, NEIL1, NFE2, NFKBIZ, NHERF2, NIBAN3, NKG7, NLK, NME1, NME4, NNMT, NOP53, NPC2, NPDC1, NPM1, NPR3, NPW, NR2F1, NR2F2, NRGN, NRIP1, NRP1, NRP2, NT5DC2, NUCB2, NUCKS1, NUCLEOLIN, NUDT1, NUSAP1, OAZ1, OFD1, OLFM4, ORAI3, OST4, OSTC, OTOA, P4HB, PA2G4, PADI4, PAICS, PAK1, PARK7, PARP1, PARVB, PBXIP1, PCLAF, PCNA, PDIA4, PDIA6, PDK4, PDLIM1, PDZD8, PEBP1, PECAM1, PF4, PFDN5, PFN1, PGD, PGLYRP1, PGRMC1, PHACTR1, PHB1, PHGDH, PHPT1, PILRA, PKIG, PKM, PLAAT4, PLAC8, PLAUR, PLD4, PLEK, PLP2, PLPP3, PLPP5, PLTP, PLVAP, PNISR, PNN, POU2AF1, POU2F2, PPA1, PPBP, PPDPF, PPFIBP1, PPIA, PPIB, PPM1K, PPP1R14B, PRCP, PRDX1, PRDX2, PRDX4, PRELID1, PRF1, PRKAR2B, PRKDC, PRRC2C, PRSS57, PRTN3, PSAP, PSIP1, PSMA4, PTCRA, PTMA, PTMS, PTPN6, PTPRC, PTPRE, PYCARD, RAB13, RAB27A, RAB31, RAB32, RAB37, RAC1, RAC2, RACK1, RAG1, RAMP2, RAN, RANBP1, RAP1B, RBM3, RBM39, RBP7, RCSD1, RETN, REXO2, RFLNB, RGS10, RGS18, RGS2, RHEX, RHOA, RHOB, RHOC, RNASE1, RNASE2, RNASE3, RNASE6, RNASEH2B, RNASEH2C, RNASET2, RNF130, RNH1, RPL10, RPL10A, RPL11, RPL12, RPL13, RPL13A, RPL14, RPL15, RPL17, RPL18A, RPL19, RPL21, RPL22, RPL22L1, RPL23, RPL23A, RPL24, RPL27, RPL27A, RPL28, RPL29, RPL3, RPL30, RPL31, RPL32, RPL34, RPL35, RPL35A, RPL36, RPL36AL, RPL37, RPL37A, RPL38, RPL39, RPL4, RPL41, RPL5, RPL6, RPL7, RPL7A, RPL9, RPLP0, RPLP1, RPLP2, RPN2, RPS10, RPS11, RPS13, RPS14, RPS15, RPS15A, RPS16, RPS17, RPS18, RPS19, RPS2, RPS20, RPS23, RPS24, RPS25, RPS26, RPS27, RPS27A, RPS28, RPS29, RPS3, RPS3A, RPS4X, RPS5, RPS6, RPS6KA4, RPS7, RPS8, RPS9, RPSA, RRBP1, RSL24D1, RTRAF, RUFY1, RUNX1, RUNX2, S100A10, S100A11, S100A12, S100A4, S100A6, S100A8, S100A9, S100P, S1PR4, SAMHD1, SARAF, SAT1, SCT, SDF2L1, SEC11C, SEC61B, SEC61G, SEL1L3, SELENBP1, SELENOF, SELENOH, SELENOP, SEM1, SEMA3A, SEPTIN11, SEPTIN6, SEPTIN7, SERBP1, SERF2, SERP1, SERPINA1, SERPINB1, SERPINB10, SERPINB6, SERPINF1, SET, SF1, SFT2D2, SH3BGRL3, SIAH2, SIGLEC10, SIVA1, SLAMF7, SLC11A1, SLC15A4, SLC25A3, SLC25A37, SLC25A39, SLC25A5, SLC25A6, SLC2A3, SLC39A3, SLC40A1, SLC45A3, SLC4A1, SLC7A7, SLPI, SMC4, SMDT1, SMIM1, SMIM24, SMIM3, SMPD3, SNCA, SND1, SNRPB, SNRPD1, SNRPD2, SNRPE, SNRPF, SNX2, SNX5, SOCS2, SOD1, SOD2, SON, SOX18, SOX4, SPARC, SPCS1, SPCS2, SPCS3, SPI1, SPIB, SPINK2, SPINT2, SPN, SPON2, SRGN, SRM, SRP14, SRP9, SRSF3, SRSF5, SRSF7, SSBP2, SSR2, SSR3, SSR4, ST13, STAB1, STMN1, STMP1, STOM, STRADB, STX11, STXBP2, SUB1, SUMO2, SYK, SYPL1, TAGLN2, TALDO1, TCF3, TCF4, TCF7L2, TENT5A, TFF3, TFPI, TGFB1, TGFBI, TGFBR2, TGM2, THBD, TIMM13, TIMP1, TIMP3, TKT, TLE4, TLE5, TLN1, TM4SF1, TM4SF18, TMA7, TMED10, TMED9, TMEM14B, TMEM14C, TMEM176B, TMEM243, TMEM258, TMEM40, TMPO, TMSB10, TMSB4X, TNFRSF13B, TNFRSF17, TNFRSF1B, TNFRSF21, TNFSF10, TNFSF13B, TOMM7, TOP2A, TOP2B, TP53INP1, TPD52, TPI1, TPM1, TPM2, TPM3, TPM4, TPSB2, TPT1, TREML1, TRIR, TSC22D1, TSC22D3, TSPAN13, TSPAN7, TSPO, TUBA1B, TUBA1C, TUBA4A, TUBB, TUBB1, TUBB4B, TXN, TXNDC11, TXNDC15, TYMP, TYMS, TYROBP, UBA52, UBB, UBE2J1, UCP2, UGCG, UHRF1, UNC93B1, UQCRB, UQCRH, UROD, USP1, UXT, VAMP5, VAMP8, VASP, VAT1, VCAM1, VCAN, VDAC1, VIM, VPREB1, VPREB3, WARS1, XBP1, YBX1, YBX3, YPEL3, YWHAE, YWHAH, YWHAQ, YWHAZ, ZCCHC7, ZFAND5, ZFP36, ZFP36L1, ZFP36L2, ZNF22, ZNRF1

Column: pnas.2319366121.sd11.xlsx-hormone_msigdb_symbol-A2M
Genes (1965): AAAS, AACS, AANAT, ABAT, ABCA12, ABCA2, ABCA3, ABCA4, ABCB11, ABCC8, ABCD1, ABHD2, ACACA, ACADM, ACAT1, ACE, ACE2, ACHE, ACLY, ACOD1, ACR, ACSBG1, ACSL1, ACSL4, ACTA1, ACTL6B, ACTN2, ACTR10, ACTR1A, ACVR1, ACVR1C, ACVR2B, ACY1, ADAM10, ADAM17, ADAM9, ADAT3, ADCY2, ADCY3, ADCY5, ADCY6, ADCY8, ADCYAP1, ADCYAP1R1, ADH1A, ADH1B, ADH1C, ADH4, ADH6, ADH7, ADIPOQ, ADIPOR1, ADIPOR2, ADM, ADM2, ADORA1, ADORA2A, ADRA1A, ADRA2A, ADRB3, ADTRP, AFP, AGBL5, AGL, AGPAT2, AGRP, AGT, AGTR1, AGTR2, AGTRAP, AHCYL1, AHI1, AHR, AHSG, AIFM1, AIMP1, AIP, AIRE, AKAP8, AKR1B1, AKR1B10, AKR1B15, AKR1C1, AKR1C2, AKR1C3, AKR1C4, AKR1D1, AKT1, AKT1S1, AKT2, AKT3, ALAD, ALB, ALDH1A1, ALDH1A2, ALDH1A3, ALDH8A1, ALDH9A1, ALG12, ALG5, ALG6, ALG8, ALG9, ALMS1, ALOX5, ALPL, AMH, AMHR2, ANG, ANGPTL3, ANGPTL8, ANO1, ANOS1, ANPEP, ANXA1, ANXA3, AOPEP, AP3S1, APELA, APEX1, APLN, APOA2, APOB, APPL1, APPL2, AQP1, AQP7, AR, AREG, ARHGEF18, ARID1A, ARID1B, ARID5A, ARL2BP, ARL3, ARL6, ARMC5, ARNT, ARNT2, ARPC1B, ARRB1, ARRB2, ARSB, ASH2L, ASIP, ASMT, ASS1, ATF2, ATP1A1, ATP1A2, ATP1A3, ATP2A2, ATP2B1, ATP5F1A, ATP6AP2, ATRX, AVP, AVPR1A, AVPR1B, AVPR2, AWAT2, AXIN2, B4GALNT1, BACE2, BAD, BAIAP2, BAIAP3, BAK1, BANF1, BAP1, BAX, BBS1, BBS2, BBS4, BCAR1, BCAR3, BCAS3, BCAT2, BCHE, BCKDHB, BCL2, BCL2A1, BCL2L1, BCL2L10, BCL2L11, BCL2L12, BCL2L13, BCL2L14, BCL2L15, BCL2L2, BCO1, BCO2, BEST1, BGLAP, BICC1, BID, BLK, BMAL1, BMP10, BMP15, BMP2, BMP5, BMP6, BMP7, BMP8A, BMPR1B, BNC1, BOK, BRAF, BRCA1, BRD8, BRIP1, BRSK2, BSCL2, BSG, BTG2, BTG4, BTK, C14orf39, C1QTNF1, C1QTNF12, C1QTNF3, C1QTNF9, C2, C2CD2L, C2CD5, CA2, CA4, CAB39, CACNA1H, CAD, CALCA, CALCB, CALCOCO1, CALCR, CALCRL, CALR, CAMK2A, CAMK2G, CAPN10, CAPZA1, CAPZA2, CAPZA3, CAPZB, CARD9, CARM1, CARTPT, CASP12, CASP3, CASP9, CASR, CAT, CATIP, CAV1, CAV2, CAVIN1, CBX2, CC2D2A, CCDC134, CCDC141, CCDC186, CCDC34, CCK, CCKAR, CCKBR, CCL19, CCL21, CCL25, CCL5, CCN3, CCNA2, CCND1, CCND3, CCNE1, CCR7, CD24, CD38, CDC6, CDC73, CDH13, CDH23, CDHR1, CDK16, CDK2, CDK4, CDKN1A, CDKN1B, CDKN2A, CDKN2B, CDKN2C, CDO1, CDX2, CEACAM1, CEL, CELA2A, CEP112, CERKL, CES1, CFAP418, CFLAR, CFTR, CGA, CGB1, CGB2, CGB3, CGB5, CGB7, CGB8, CHD7, CHGA, CHGB, CHRM3, CHST10, CHST8, CHST9, CHUK, CIDEC, CISH, CITED1, CITED2, CITED4, CLCN2, CLCN5, CLDN1, CLDN16, CLDN19, CLDN4, CLN3, CLOCK, CLPP, CLRN1, CLTRN, CMA1, CMKLR1, CMKLR2, CNBP, CNGA1, CNGB1, CNOT1, CNOT2, CNOT9, CNR1, COL1A1, COL2A1, COL3A1, COMT, COPA, CORIN, CORT, CPA3, CPB1, CPB2, CPE, CPEB1, CPEB2, CPLX1, CPLX3, CPN1, CPQ, CPS1, CPT1A, CRABP2, CRB1, CREB1, CREB3, CRH, CRHBP, CRHR1, CRHR2, CRK, CRLS1, CRTC2, CRX, CRY1, CRY2, CRYM, CSF3, CSF3R, CSH1, CSH2, CSHL1, CSK, CSN1S1, CSNK2B, CSRP3, CST11, CT55, CTDP1, CTNNA1, CTNNB1, CTNS, CTSB, CTSD, CTSG, CTSH, CTSK, CTSL, CTSS, CTSZ, CXCL12, CXCL8, CYB5A, CYB5R4, CYBB, CYC1, CYFIP1, CYP11A1, CYP11B1, CYP11B2, CYP17A1, CYP19A1, CYP1A1, CYP1A2, CYP1B1, CYP21A2, CYP24A1, CYP26A1, CYP26B1, CYP26C1, CYP27B1, CYP27C1, CYP2C18, CYP2C8, CYP2C9, CYP2D6, CYP2R1, CYP2S1, CYP2W1, CYP3A4, CYP3A43, CYP3A5, CYP3A7, CYP46A1, CYP7A1, CYP7B1, DAB2, DAG1, DAXX, DBH, DCAF17, DCC, DCTN1, DCTN2, DCTN3, DCTN4, DCTN5, DCTN6, DDC, DDIT4, DDO, DDR2, DDRGK1, DDX17, DDX5, DDX54, DEFA1, DEFA1B, DEFA3, DENND4C, DGAT1, DGAT2, DGKQ, DHCR24, DHCR7, DHDDS, DHH, DHRS11, DHRS2, DHRS3, DHRS4, DHRS7, DHRS9, DHX37, DHX38, DIAPH2, DIO1, DIO2, DIO3, DIS3L2, DISP1, DKK3, DLK1, DLST, DMRT3, DMXL2, DNAAF4, DNAH10, DNAI1, DNAJA1, DNAJA2, DNAJA4, DNAJB1, DNAJB11, DNHD1, DOC2B, DPP4, DRD2, DRD5, DSG1, DSG2, DTYMK, DUOX1, DUOX2, DUOXA1, DUOXA2, DUSP6, DYNC1H1, DYNC1I1, DYNC1I2, DYNC1LI1, DYNC1LI2, DYNLL1, DYNLL2, ECE1, ECE2, ECHDC3, EDN1, EDN2, EDN3, EDNRA, EDNRB, EEF2K, EFNA5, EGFR, EGLN2, EGR1, EGR2, EIF2B1, EIF2B2, EIF2B3, EIF2B4, EIF2B5, EIF4E, EIF4EBP1, EIF4EBP2, EIF6, EIPR1, ELK1, ENHO, ENPEP, ENPP1, ENSA, ENY2, EP300, EPAS1, EPHA5, EPHA8, EPM2AIP1, EPO, EPOR, EPRS1, ERCC6, EREG, ERFE, ERN1, ERO1B, ESR1, ESR2, ESRRA, ESRRB, ESRRG, EXOC1, EXOC2, EXOC3, EXOC3L1, EXOC4, EXOC5, EXOC6, EXOC7, EXOC8, EXTL3, EYS, F2, F2R, F2RL1, F2RL2, F7, FABP4, FAM107A, FAM111A, FAM161A, FAM20A, FAM3B, FAM3D, FANCM, FBN1, FBN2, FBP1, FBXO32, FBXO43, FDX1, FDX2, FDXR, FECH, FER, FEZF1, FFAR1, FFAR2, FFAR3, FFAR4, FGA, FGB, FGD1, FGF17, FGF2, FGF21, FGF23, FGF8, FGFR1, FGG, FH, FHL2, FIBIN, FIGLA, FKBP1B, FKBP4, FKBP5, FKBP6, FLRT3, FLT1, FLT3, FMR1, FN1, FNDC5, FOCAD, FOS, FOSB, FOSL1, FOSL2, FOXA1, FOXA2, FOXC2, FOXD1, FOXE1, FOXH1, FOXL2, FOXM1, FOXO1, FOXO4, FOXP1, FRS2, FSCN2, FSHB, FSHR, FURIN, FUT7, FZD4, G6PC2, GAB1, GABBR1, GABRB1, GAL, GALK1, GALP, GALR1, GALR2, GALR3, GALT, GANAB, GAS2L1, GAST, GATA1, GATA2, GATA3, GATA4, GATA6, GATB, GATC, GBA1, GCG, GCGR, GCK, GCLC, GCLM, GCM2, GCNA, GCNT1, GCNT4, GDF15, GDF9, GFI1, GH1, GH2, GHR, GHRH, GHRHR, GHRL, GHSR, GIP, GIPR, GJA1, GJB2, GKAP1, GLB1, GLI2, GLI3, GLIS3, GLP1R, GLP2R, GLUD1, GNA11, GNA12, GNA13, GNAI1, GNAI2, GNAI3, GNAO1, GNAQ, GNAS, GNAT3, GNAZ, GNB1, GNB2, GNB3, GNB5, GNG13, GNG2, GNRH1, GNRH2, GNRHR, GOT1, GPER1, GPHA2, GPHB5, GPI, GPLD1, GPR101, GPR119, GPR150, GPR173, GPR21, GPR22, GPR27, GPR68, GPR83, GPT, GPT2, GPX1, GRB10, GRB14, GRB2, GRB7, GRIA1, GRK3, GRK6, GRP, GSK3A, GSK3B, GSTM3, GTF2B, GTF2H1, GUCA1B, GUCA2A, GZMH, H3-4, H6PD, HADH, HADHA, HADHB, HAMP, HCAR2, HCLS1, HCRT, HCRTR1, HCRTR2, HDAC1, HDAC5, HDAC6, HDAC9, HERC2, HES1, HESX1, HEYL, HFE, HFM1, HGSNAT, HIF1A, HLA-DRB1, HMGB2, HMGCS2, HMGN3, HNF1A, HNF1B, HNF4A, HNRNPU, HOXA10, HOXA11, HPGD, HPN, HRAS, HS6ST1, HSD11B1, HSD11B2, HSD17B1, HSD17B10, HSD17B11, HSD17B12, HSD17B14, HSD17B2, HSD17B3, HSD17B4, HSD17B6, HSD17B7, HSD17B8, HSD3B1, HSD3B2, HSF1, HSP90AA1, HSP90AB1, HSPA1A, HSPA1B, HSPA1L, HSPA2, HSPA8, HTR1A, HTR1B, HTR2C, IAPP, IDE, IDH1, IDH3A, IDH3B, IFNG, IFT140, IFT172, IFT88, IGF1, IGF1R, IGF2, IGFALS, IGFBP1, IGFBP2, IGFBP5, IGFBP7, IGSF1, IL10, IL11, IL17RD, IL18, IL1B, IL1RN, IL2, IL22, IL4I1, IL6, ILDR1, ILDR2, IMPDH1, IMPG1, IMPG2, INHA, INHBA, INHBB, INHBC, INHBE, INPP5K, INPPL1, INS, INS-IGF2, INSIG1, INSIG2, INSL3, INSL4, INSL5, INSL6, INSR, INSRR, IRS1, IRS2, IRS4, ISL1, ITGA2, ITGA3, ITGA6, ITGAV, ITGB3, ITGB4, ITPR1, ITPR2, IVL, IYD, JAGN1, JAK1, JAK2, JAK3, JMJD1C, JUNB, JUND, JUP, KANK1, KANK2, KAT2B, KBTBD2, KCNA5, KCNB1, KCNIP3, KCNJ11, KCNJ18, KCNJ6, KCNJ8, KCNQ1, KDM1A, KDM3A, KDM3B, KDM4C, KDM5B, KDM5D, KHK, KIAA0753, KIAA1549, KIF1B, KIF5A, KIF5B, KIF5C, KISS1, KISS1R, KIT, KIZ, KL, KLB, KLF11, KLF15, KLF4, KLF7, KLF9, KLHL10, KLHL7, KLK6, KMT2D, KNG1, KRAS, KRT1, KRT14, KRT19, LANCL2, LARS2, LATS1, LATS2, LBH, LCN8, LEP, LEPR, LEPROT, LEPROTL1, LGR4, LGR5, LGR6, LHB, LHCGR, LHX3, LHX4, LIF, LINC02210-CRHR1, LIPE, LMNA, LMO2, LMO3, LONP1, LOX, LPIN1, LPIN2, LPIN3, LRAT, LRP2, LRP5, LRP6, LRRC8A, LTA4H, LTBP4, LYN, MADD, MAFA, MAGEL2, MAK, MAOB, MAP1B, MAP2K1, MAP2K2, MAP2K3, MAP2K6, MAP3K1, MAP3K5, MAP3K7, MAP4K5, MAPK1, MAPK14, MAPK3, MAPK8, MAPK9, MAPKAPK3, MARS2, MAS1, MAS1L, MAX, MBD5, MBOAT4, MC1R, MC2R, MC3R, MC4R, MC5R, MCHR1, MCL1, MCM4, MCM8, MCM9, MCOLN1, MCTP2, MCU, MDH2, MDM2, ME1, MEAK7, MECP2, MED1, MED12, MED13, MED16, MED17, MED24, MED30, MED4, MEF2C, MEIOB, MEN1, MEP1A, MERTK, METRN, METRNL, METTL21C, MGARP, MGLL, MIDN, MKKS, MKRN3, MLN, MLNR, MLST8, MME, MMP14, MMP2, MMS19, MOGS, MOV10L1, MPC2, MPDU1, MPI, MPL, MRAP, MRPS22, MRPS7, MSH4, MSH5, MSI1, MSTN, MT-ND3, MT3, MTCL2, MTNR1A, MTNR1B, MTOR, MTTP, MYB, MYC, MYH6, MYL12B, MYO1C, MYO5A, MYOD1, MYRIP, MZB1, NAB2, NADK, NAGLU, NAMPT, NANOS1, NCK1, NCOA1, NCOA2, NCOA3, NCOA4, NCOA5, NCOA6, NCOR1, NCOR2, NDEL1, NDN, NDNF, NDST2, NDUFAF2, NEDD4, NEFL, NEK2, NEUROD1, NF1, NF2, NFE2L2, NFKB1, NFKB2, NFKBIA, NHLH2, NHSL1, NIBAN2, NKX2-1, NKX2-2, NKX2-5, NKX3-1, NKX6-1, NLGN2, NLGN3, NLGN4X, NMB, NNAT, NNT, NODAL, NONO, NOS1, NOS2, NOS3, NOTCH1, NOX1, NPAP1, NPAS4, NPC1, NPFF, NPFFR1, NPFFR2, NPPA, NPPB, NPPC, NPR1, NPR2, NPR3, NPVF, NPY, NQO1, NR0B1, NR0B2, NR1D1, NR1D2, NR1H2, NR1H3, NR1H4, NR2C1, NR2E1, NR2E3, NR2F2, NR3C1, NR3C2, NR4A1, NR4A2, NR4A3, NR5A1, NR5A2, NRDC, NRL, NRP1, NRP2, NSD1, NSMCE2, NSMF, NTS, NUCKS1, NUCLEOLIN, NUDC, NUP107, OASL, OCA2, OCRL, OCSTAMP, OFD1, OGT, OPRK1, OR51E2, ORAI1, OSBP, OSBPL8, OSM, OSTN, OTC, OTOP1, OTX2, OXT, OXTR, P2RY1, P2RY4, P2RY6, P4HB, PADI2, PAGR1, PAK1, PAPPA, PAPPA2, PAPSS2, PAQR7, PAQR8, PARK7, PARP1, PASK, PAX4, PAX6, PAX8, PCARE, PCK1, PCK2, PCLO, PCNA, PCSK1, PCSK1N, PCSK2, PCSK4, PCSK5, PCSK6, PCSK7, PCSK9, PDCD4, PDCD7, PDE11A, PDE3A, PDE3B, PDE4D, PDE6A, PDE6B, PDE6G, PDE8B, PDGFA, PDGFB, PDGFRA, PDGFRB, PDHA2, PDK2, PDK4, PDPK1, PDX1, PELP1, PENK, PER1, PER2, PFKFB1, PFKFB2, PFKL, PFKM, PGF, PGM1, PGR, PGRMC2, PHB1, PHB2, PHEX, PHIP, PIAS2, PICK1, PID1, PIK3C2A, PIK3CA, PIK3CG, PIK3R1, PIK3R2, PIK3R3, PIM3, PIP4K2A, PIP4K2B, PIP4K2C, PKD1, PKD2, PKLR, PKM, PKN1, PLA2G1B, PLA2G3, PLA2G6, PLA2G7, PLAGL1, PLB1, PLCB1, PLCG1, PLCG2, PLD1, PLEKHA1, PLIN1, PLPP1, PLVAP, PLXNA1, PLXNA3, PMCH, PMEPA1, PMM2, PNLDC1, PNLIP, PNMT, PNOC, PNPLA2, PNPLA3, PNPLA4, PNPLA6, PNPT1, POLA1, POLR3A, POLR3H, POMC, POMGNT1, POR, POU1F1, POU3F4, POU4F2, PPARA, PPARD, PPARG, PPARGC1A, PPARGC1B, PPOX, PPP1R9B, PPP2R3C, PPP3CA, PPP3CB, PPY, PRCD, PRCP, PRDM13, PRDM16, PRKAA1, PRKAA2, PRKACA, PRKAR1A, PRKCA, PRKCB, PRKCD, PRKCE, PRKCI, PRKCQ, PRKCZ, PRKD1, PRKDC, PRKG2, PRKN, PRL, PRLH, PRLHR, PRLR, PRMT2, PRMT3, PROK2, PROKR2, PROM1, PROP1, PRPF3, PRPF31, PRPF4, PRPF6, PRPF8, PRPH2, PSMB8, PSMC3IP, PSMC5, PSMD9, PTAFR, PTGDR, PTGDS, PTGER2, PTGER4, PTGES3, PTGFR, PTGS2, PTH, PTH1R, PTH2R, PTHLH, PTK2, PTK2B, PTPN1, PTPN11, PTPN2, PTPN6, PTPRA, PTPRC, PTPRE, PTPRN, PTPRN2, PTPRU, PXN, PYY, QRFP, QRFPR, QRSL1, RAB10, RAB11B, RAB11FIP1, RAB11FIP2, RAB11FIP3, RAB11FIP5, RAB13, RAB1A, RAB27A, RAB31, RAB3A, RAB43, RAB44, RAB8A, RAB8B, RAF1, RALGDS, RAMP1, RAMP2, RAMP3, RAN, RANGAP1, RAP1A, RAP1B, RAP1GAP, RAP1GDS1, RAPGEF3, RAPGEF4, RARA, RARB, RARG, RARRES2, RASL10B, RASSF1, RB1, RBBP5, RBBP7, RBFOX2, RBL2, RBM14, RBM28, RBM4, RBP1, RBP3, RBP4, RDH10, RDH11, RDH12, RDH13, RDH14, RDH16, RDH5, RDH8, RDX, REEP6, REG1A, REG1B, REG3A, REG3G, RELA, REN, RERG, REST, RET, RETN, RETNLB, RETSAT, RFX3, RFX6, RGR, RHEB, RHO, RHOA, RHOQ, RHOXF1, RIMS2, RLBP1, RLN1, RLN2, RLN3, RNF125, RNF14, RNF212, RNF6, ROBO1, ROBO2, ROCK1, ROCK2, ROM1, RP1, RP1L1, RP2, RP9, RPE65, RPGR, RPH3AL, RPL10L, RPL27, RPS6, RPS6KA1, RPS6KA2, RPS6KA6, RPS6KB1, RPS6KB2, RPTOR, RWDD1, RXFP1, RXFP2, RXRA, RXRB, RXRG, SAFB, SAFB2, SAG, SCAP, SCAPER, SCG5, SCGB1A1, SCGB2A1, SCGB2A2, SCN11A, SCNN1A, SCNN1B, SCNN1D, SCNN1G, SCPEP1, SCRIB, SCT, SCTR, SDC1, SDHA, SDHAF2, SDHB, SDHC, SDHD, SDR16C5, SDR9C7, SEC11A, SEC11C, SEC61B, SECISBP2, SECISBP2L, SELENOM, SELENOS, SELENOT, SEMA3A, SEMA3E, SEMA4A, SERP1, SERPINA12, SERPINA6, SERPINA7, SERPINB9, SERPINF1, SERPINF2, SESN2, SESN3, SFR1, SFRP1, SFRP4, SGCB, SGK1, SGPL1, SH2B1, SH2B2, SH3RF1, SHBG, SHC1, SHH, SHOC1, SHOC2, SHROOM4, SIDT2, SIK2, SIK3, SIM1, SIN3A, SIRT1, SIRT3, SIRT4, SIRT6, SKP2, SLC10A1, SLC12A3, SLC16A1, SLC16A10, SLC16A2, SLC17A4, SLC18A2, SLC22A12, SLC22A9, SLC24A4, SLC25A11, SLC25A22, SLC25A33, SLC25A36, SLC26A4, SLC26A5, SLC26A6, SLC26A7, SLC27A1, SLC27A4, SLC2A1, SLC2A2, SLC2A4, SLC2A8, SLC30A10, SLC30A5, SLC30A8, SLC34A1, SLC34A2, SLC34A3, SLC35A2, SLC39A14, SLC39A4, SLC39A9, SLC3A2, SLC40A1, SLC5A2, SLC5A5, SLC7A14, SLC7A5, SLC7A8, SLC8B1, SLC9A1, SLC9B2, SLCO1B1, SLCO1C1, SLCO2A1, SLCO4A1, SLIT2, SLIT3, SMAD2, SMAD4, SMAD6, SMAD7, SMARCA4, SMARCAL1, SMARCB1, SMARCC1, SMARCE1, SMC5, SMO, SMPD1, SMPD3, SMYD3, SNAP23, SNAP25, SNRNP200, SNRPN, SNX19, SNX4, SNX5, SNX6, SOCS1, SOCS2, SOCS3, SOHLH1, SORBS1, SORL1, SORT1, SOS1, SOS2, SOST, SOX10, SOX11, SOX3, SOX30, SOX4, SOX8, SOX9, SP1, SP110, SP7, SPAG17, SPATA7, SPCS1, SPCS2, SPCS3, SPIDR, SPINK1, SPP1, SPRY4, SPX, SRA1, SRARP, SRC, SRD5A1, SRD5A2, SRD5A3, SREBF1, SRF, SRI, SRSF4, SRSF6, SRY, SST, SSTR1, SSTR2, SSTR3, SSTR4, SSTR5, STAG3, STAR, STARD3, STARD3NL, STARD4, STARD6, STAT1, STAT2, STAT3, STAT4, STAT5A, STAT5B, STAT6, STC1, STC2, STEAP2, STIP1, STK11, STK39, STRN3, STS, STUB1, STX16, STX1A, STX4, STXBP3, STXBP4, SUCNR1, SUFU, SULT1A1, SULT1B1, SULT1E1, SULT2A1, SULT2B1, SYAP1, SYBU, SYCE1, SYCP3, SYT7, SYTL4, TAC3, TACC1, TACR1, TACR2, TACR3, TADA3, TAF11, TAF4B, TAF7, TARDBP, TAT, TBC1D4, TBCE, TBL1X, TBX1, TBX19, TBX3, TCF12, TCF21, TCF4, TCF7L2, TCIRG1, TDO2, TDRD9, TEK, TERB1, TERB2, TERT, TEX11, TEX14, TEX15, TFAP2A, TFAP2B, TFAP4, TFF1, TFPI, TFR2, TG, TGFB1, TGFB2, TGFB3, TGFBR1, TGFBR3, TH, THBS1, THPO, THRA, THRAP3, THRB, TIAM1, TIMP1, TIMP2, TIMP3, TIMP4, TIPARP, TLR2, TLR4, TM7SF3, TMEM127, TMEM67, TMF1, TNC, TNF, TNFRSF11A, TNFRSF11B, TNFSF10, TNFSF11, TNFSF4, TNS2, TOMM70, TOPORS, TP53, TP63, TPH1, TPH2, TPO, TRAF7, TRARG1, TRERF1, TRH, TRHR, TRIB3, TRIM16, TRIM24, TRIM25, TRIM28, TRIM63, TRIM68, TRIM72, TRIP12, TRIP4, TRIP6, TRMT10A, TRPM4, TRPV1, TRPV4, TRPV6, TSC1, TSC2, TSHB, TSHR, TSPO, TSPOAP1, TTC8, TTF1, TTF2, TTR, TUB, TUBA1A, TUBA1B, TUBA1C, TUBA3C, TUBA3D, TUBA3E, TUBA4A, TUBA4B, TUBA8, TUBAL3, TUBB1, TUBB2A, TUBB2B, TUBB3, TUBB4A, TUBB4B, TUBB6, TUBB8, TUBB8B, TULP1, TUNAR, TWIST2, TXN2, TXNIP, TXNRD2, TYK2, TYMS, UBA5, UBB, UBE2L3, UBE2Q1, UBE3A, UBR5, UCN, UCN2, UCN3, UCP1, UCP2, UCP3, UFL1, UFM1, UFSP2, UGCG, UGT1A1, UGT1A10, UGT1A3, UGT1A4, UGT1A5, UGT1A6, UGT1A7, UGT1A8, UGT1A9, UGT2A1, UGT2A3, UGT2B10, UGT2B11, UGT2B15, UGT2B17, UGT2B28, UGT2B4, UGT2B7, UMODL1, UPRT, UQCC2, URI1, USF1, USH2A, USO1, USP26, USP48, USP8, USP9X, UTS2, UTS2B, VAMP2, VAMP3, VAMP7, VAMP8, VDR, VGF, VHL, VIP, VIPR1, VIPR2, VPS11, VPS13C, VPS18, VPS54, VSNL1, VWA2, WBP2, WDR11, WDTC1, WNK4, WNT1, WNT10B, WNT4, WNT7A, WNT7B, WT1, WWOX, XBP1, XRCC2, YAP1, YIPF5, YWHAG, YWHAH, YY1, ZBED3, ZBED6, ZBTB7A, ZBTB7B, ZDHHC7, ZFP36, ZFP36L1, ZFP36L2, ZFP57, ZFPM2, ZMIZ1, ZMPSTE24, ZMYND15, ZNF106, ZNF366, ZNF408, ZNF513, ZNF516, ZNF592, ZNF764, ZNHIT3, ZNRF3, ZSWIM7
